Paper: PMC7474676
Source: Rummagene, which extracts columns of genes from supplementary tables. Genes are given as human symbols even where the study used another organism, and not in the table's order.

Column: pnas.1921890117.sd01.xlsx-GO-slim_mapper_group_proteins-Unnamed_8
Genes (47): ADH5, ALG1, ATP6V1B1, CCT4, CKS1B, CLPB, CNOT1, DLGAP2, DLST, DPM1, EXOSC5, FIS1, GBP2, GCN1, GLRX, ISCA1, LSM6, MCM7, METTL1, MOCS3, MSH6, MTF2, NAP1L3, NUP93, ORM2, PAF1, PSMC1, PSMC4, PTCH2, RER1, RIMS1, RNF20, SAP30, SCARF2, SCFD1, SDC1, SEPTIN7, SKP1, SMARCC1, SSH1, TRAF3IP2, TRMT1, TSR1, UBE2I, VCP, YRDC, ZPR1

Column: pnas.1921890117.sd01.xlsx-GO-slim_mapper_group_proteins-Unnamed_81
Genes (29): ACO1, APOBEC3H, ATG7, BMS1, CDC16, CDC7, CHCHD4, DHODH, DMAP1, DNM1, DUS2, FOSL1, GPD2, HMGB1, LSM3, MRPL35, MUS81, NUP188, PAK1IP1, PPARD, RAD1, RBPJ, RTF1, STK25, TGS1, THOC2, VPS16, VPS28, YEATS4

Column: pnas.1921890117.sd01.xlsx-GO-slim_mapper_group_proteins-Unnamed_130
Genes (16): ABCC3, ADIRF, CACNA1A, CDC42EP3, DES, FAU, MXD3, PEX10, PEX5, PGS1, POLH, RAD50, RCN1, STIP1, TSR3, UQCRC2

Column: pnas.1921890117.sd01.xlsx-GO-slim_mapper_group_proteins-Unnamed_147
Genes (15): AURKB, FAT3, FBXO5, GATB, INO80, MXD3, NENF, PEX1, PPP3CA, SMC4, THOC2, TIMM8A, UBR2, UQCRH, VPS18

Column: pnas.1921890117.sd01.xlsx-GO-slim_mapper_group_proteins-Unnamed_176
Genes (11): ARF3, CD248, GAD1, ITPR1, PEX10, POT1, SAMTOR, SMC5, SUPT20H, SYT1, UBE2V2

Column: pnas.1921890117.sd01.xlsx-GO-slim_mapper_group_proteins-Unnamed_189
Genes (10): CHL1, ERN1, GID8, GORASP2, PIF1, PPP4R3B, REV1, SLC45A2, SMC6, SYT1

Column: pnas.1921890117.sd01.xlsx-GO-slim_mapper_group_proteins-Unnamed_192
Genes (8): CHL1, ICE2, ITPR1, MED17, NPR2, SPP1, TUBGCP2, UNG

Column: pnas.1921890117.sd01.xlsx-GO-slim_mapper_group_proteins-Unnamed_195
Genes (8): COA6, DNAJC21, FOXG1, ICE2, PIF1, SH2D3A, SMARCAD1, TGS1

Column: pnas.1921890117.sd01.xlsx-GO-slim_mapper_group_proteins-Unnamed_209
Genes (7): BTAF1, GLI2, IL1RAPL1, PPP4R3B, SHPRH, STK24, TGS1

Column: pnas.1921890117.sd01.xlsx-GO-slim_mapper_group_proteins-Unnamed_232
Genes (5): FOXG1, IQSEC2, MED6, PEX6, RMI1

Column: pnas.1921890117.sd01.xlsx-GO-slim_mapper_group_proteins-Unnamed_239
Genes (5): ARMC8, GPN2, LTV1, NOB1, TOP1

Column: pnas.1921890117.sd01.xlsx-GO-slim_mapper_group_proteins-Unnamed_240
Genes (5): BCL2L13, NCR1, POLR2C, SNF8, TRAPPC6A

Column: pnas.1921890117.sd01.xlsx-GO-slim_mapper_group_proteins-Unnamed_245
Genes (5): ATG5, BTAF1, FOXO1, LEO1, NAPEPLD
